Source: Rummagene, which extracts columns of genes from supplementary tables. Genes are given as human symbols even where the study used another organism, and not in the table's order.

Genes (14): ARHGEF15, ATP5PF, C6orf47, C7, CD80, DIO3, F10, F11, F2, F9, GPANK1, HSPB8, MAB21L3, WHR1
Column: pntd.0005058.s006.xlsx-CCBN_Library_Pl_326-370-Unnamed_1
Caption: us the confidence that the screen is effective and efficient at identifying anthelmintic compounds (**S1 Table**)  Manual screen of a set of 3,584 known compounds.(XLSX)  Click here for additional data file

Paper: PMC5068747
